Paper: PMC11565427
Source: Rummagene, which extracts columns of genes from supplementary tables. Genes are given as human symbols even where the study used another organism, and not in the table's order.

Column: main.nxml-Table_1-Protein; mmc2.xlsx-TableS4_Replication_MR_results-Unnamed_1; mmc2.xlsx-TableS5_Results_of_coloc-Table_S5_Results_of_colocalization_analysis; mmc2.xlsx-TableS6_Druggability_of_protein-Table_S6_Druggability_of_proteins_potentially_causally_associated_with_JIA
Genes (5): TNF GP1BA AGER TNFSF11 AIF1

Column: mmc2.xlsx-TableS3_Discovery_MR_results-Unnamed_1
Genes (11): C2 AIF1 TNFSF11 AGER CRIPTO TRIM40 GP1BA TNF DXO HLA-DRA TNXB

Column: mmc2.xlsx-TableS7_Instruments-Unnamed_9
Genes (1968): CASP7 PCDH7 CYB5R2 MAD1L1 NUB1 ABO PRTFDC1 APPL2 CSF2RB LGALS9 NSFL1C TREM2 ATXN10 IGF1R MYOC CARHSP1 NINJ1 RILPL2 AIF1L ACY3 BDNF LILRA6 INSR CD38 CCL22 GPA33 UPB1 LMNB2 DGCR6 PPL LRG1 SPAG1 VTCN1 BAIAP2 TIMP4 DBI RBP5 SEMA7A LDLR TXNDC9 PKD1 ITGA2 VAMP8 FABP6 KIR2DL3 TNFRSF1B AAMDC LIPF NELL2 SCARF2 RBPMS2 GASK1A CBS MERTK WFIKKN2 SLAMF8 APOA2 ZFYVE19 GPHA2 PON2 IL17RB LILRB2 MEPE EGFL7 FLT3 ADH1B CD7 LHB GRPEL1 CX3CL1 IGHMBP2 RRM2 TTR TMEM132A NPHS1 NPTXR DAG1 CD160 IL12RB1 IL10RA LYZL2 SIRPA TBC1D17 FCRL2 SEC31A COLEC12 CPOX CHAD FOXO1 GCNT1 SH3GLB2 FABP1 ERBB3 TCN2 ROBO4 MTHFSD ECE1 B4GALT1 PTGR1 EZR APOE FBLN2 NCF2 CD101 MAVS GHRL CD164L2 SCP2 IFNGR2 TREML2 GUSB PSAPL1 GOLGA3 CD84 CPVL MPI GGACT NFU1 FOLR1 LGALS8 CLGN CCL15 GATD3 NFKBIE KRT19 MME PTH1R SCG3 FUT8 RGMA CLEC4G ANGPT1 S100A11 HLA-A CDHR1 CEP20 KEL ADGRD1 PCDHB15 COL15A1 IGFBP1 GFRA3 SH3BP1 FGR MINK1 EGFLAM DTYMK ADAM23 CALB1 RET EDIL3 ACAA1 PLTP CDH2 PTPRS PAFAH2 SUSD4 RAB44 CXCL10 PDCD1 OSMR FN1 OLFM4 ART3 PLIN3 CD79B CASP10 ACYP1 KLRD1 PRDX2 AGR2 HSPG2 OMG SUSD2 AOC3 CLEC3B NFASC CRTAM ANGPTL1 BIN2 CXCL9 PMVK RNASE6 DNER VAV3 LRRFIP1 CD109 WASF3 KLK6 ICAM1 CDH15 ARG1 ADM KIR3DL1 RILP ALDH5A1 SEMA6C ADAMTSL4 NRP2 TNFRSF10C CLEC12A APOC1 PHYKPL SCARA5 SUMF1 FCAR ACADM EDF1 FCRL6 IGF2R LONP1 CCL23 PON3 GFRAL PALM VTI1A S100A4 PALM2AKAP2 FUCA1 TP53 DLL1 DKK4 TAB2 ENTR1 SERPINB5 TMED8 CPXM1 CNP KIFBP ACTA2 TIGIT AOC1 STX4 COL6A3 LILRA3 RABEPK NT5C3A CD1C ADGRB3 GZMA MRC1 LY9 SELENOP CAPG VEGFA TARBP2 ACRBP RPA2 MATN3 RGMB MEP1B EPO CHIT1 NCAN CTRB1 NOTCH2 LPCAT2 PDZD2 GLRX5 APCS ROR1 CHGB PRDX6 GSR MATN2 DRAXIN SLA2 CCL8 RARRES2 CA9 GPR158 BGLAP SEMA4D CMC1 PLA2G2A BID CD28 CRIPTO ADIPOQ GFRA2 CIAPIN1 SERPINA1 CD2 IL1R1 MMP8 PTPRK NRTN C3 C1QTNF1 GALNT2 CEP112 DNAJC6 GMPR PLXNA4 TGM2 METAP1D CASP9 PZP LY6D FHIT OSCAR CR2 CXCL1 COL18A1 ADAM8 PDIA4 GLB1 VWC2L DNAJC21 REG1B BPIFB2 ECHDC3 PSRC1 FBN2 PPP1R14D TRIM5 MASP1 RBKS PODXL NPPC HSPB1 APOM CDNF SDC1 TYRO3 PEPD MELTF TFF1 AKR1C4 CXCL14 CPQ SCGB1A1 CD6 IGFBPL1 RASSF2 VWC2 SELE SCGB3A2 MZB1 SHPK HSPA2 BPIFB1 VGF KLK7 PRSS27 IGFBP6 SERPINF1 CDH5 FASLG HS1BP3 WFDC2 GP1BA THTPA MET APOA1 KRT18 TIMP3 PKLR C6orf58 IL34 NCR3LG1 ODAM AMFR CETN3 SERPINI2 EIF5 GPC5 KIR2DS4 MTHFD2 CENPF FOLR2 PPP1R14A LCAT CPM TNFRSF13B AMN ACOX1 SCRN1 NTF3 FRZB FSTL3 FST TCN1 PAM ENO2 ANKRD54 F7 CAPS LBP RECK FGFBP2 CEACAM6 DCBLD2 CCL11 ARG2 GIPC2 MCAM TSPYL1 MYOM2 RHOC ITPA PCDH17 CSF3 NPL EHD3 NEO1 HLA-DRA FES VSTM2L SPARCL1 GIMAP7 FAP TXNDC15 AMBP CA6 PPME1 LGMN CDH1 NPC2 DPP6 DKK3 RBP1 TMEM25 HSPA1A GFAP ADA ARFIP1 LIF SERPINA9 HMCN2 HPSE MDK ITGAV RTN4R PPP2R5A KLK11 TGFA VAMP5 FADD FAM3B CNTN5 DPP4 ADGRE1 TNFAIP2 ACE TRDMT1 FKBP4 SWAP70 EFCAB14 PHLDB1 ITGA6 PRG3 DPEP1 AKR7L PLA2G15 OXCT1 HS6ST1 BCAT1 IQGAP2 CCN2 GPRC5C THBS2 SLC39A5 CAPN3 TIMM10 EPHA2 S100A12 CD300LF LRPAP1 IL36G DSG4 ZBTB16 IFIT3 MSRA OXT CD8A NXPH3 LAG3 TNXB MAP2 TST GALNT3 OLR1 ALCAM CEP170 PGF CALCA TEK GIPC3 THBS4 CNTNAP4 LTBR CDKN1A SESTD1 IL36R SERPIND1 CD302 AIF1 CLUL1 ADAM15 FGL1 PTPRR ICAM4 SDCCAG8 C2CD2L PPM1F KLK8 SIGLEC8 LAMA4 MCEE SIRPB1 IL4R SV2A PVALB PTN TOP2B MYBPC2 PTGDS RETN WFIKKN1 TGFBR1 LZTFL1 B4GAT1 USP8 LDLRAP1 TCL1A UXS1 CEACAM19 FDX1 CD226 GLO1 FCGR2A LRRC38 PENK RAD23B SLURP1 NECTIN4 IL18BP IL17C CD200R1 CA13 CXCL6 IL5RA STX8 KLK12 FCGR2B SERPINB6 HEXIM1 SMPD3 CCS KLB ENG SERPINE2 SNED1 CLIC5 TNFRSF12A SFTPA1 CHMP6 ITGB5 UNC5D GGH HGF TANK CCL17 IL1RAP GNLY IL22 CRTAC1 IL6R LY75 LCN15 THOP1 ARHGEF5 DMP1 CD74 OMD ESAM IGSF9 F11R OGA CEP43 APOH PLCB2 PRSS2 STX7 PRR4 TNFRSF11B SFTPA2 PDGFRA ACP5 CALCB ANGPTL7 LYAR BANK1 ADAM12 ASPN PLA2G4A PYDC1 CCL16 AHNAK2 INHBB SMOC2 SETMAR AXL TPSAB1 PTS SLC39A14 NFKB1 QPCT DNMBP COL2A1 VASH1 IL19 NPTX2 NELL1 NOTCH3 PRDX1 AP3B1 C1QA TIMD4 KLK13 TWF2 MSMB S100A3 MTIF3 ATXN2L CYTL1 PLB1 TALDO1 NUMB IDI2 ENDOU SERPINB9 DECR1 OBP2B RWDD1 FOLR3 NOS2 PPIE LTA4H CKAP4 AFAP1 LGALS4 COL24A1 PI16 LAMB1 CLSTN3 FAS CRYBB1 DPP10 TNFSF8 STAT2 EFNA4 KLRK1 ADAMTSL5 MSTN AHSG DXO SRP14 PLXDC2 RNASE4 CILP VIT ICAM3 ITGA5 ACAN CNTN2 FAM171B HDGFL2 SNCA TIE1 IGSF3 INSL4 LYPD3 CCL21 RARRES1 ST3GAL1 GFRA1 IFNGR1 NPPB F12 ULBP2 ADAMTS1 CRISP3 RAPGEF2 COL9A1 ENPP7 CNTN3 SCARF1 PTPRB SELP ACRV1 RLN2 TACSTD2 CD34 CCL19 CXADR ECI2 TCTN3 B3GNT7 CD244 SPRR3 PLA2G1B NHLRC3 MAP2K1 KAZALD1 UROD GBP4 ARL2BP AMOTL2 C7 CTRL LATS1 GM2A SPESP1 CBLIF TOR1AIP1 ST13 GDNF OPTC FAM3C HPCAL1 PLAU CXCL5 F3 ARB2A HMBS CHRDL2 GNPDA2 SPOCK1 LMOD1 CELSR2 SERPINA5 GGT5 S100A14 C1QTNF5 CTSS AMY2B GZMH CDCP1 DDI2 CCL27 DDT PTPRF TNN OSM TDRKH KLKB1 PRELP LTA PECR SERPINA11 TBC1D23 TSPAN1 MARCO CPXM2 BAG3 PECAM1 SMARCA2 CRACR2A SNAP25 CA14 BST1 FGFBP1 MMUT AGT ASAH1 RAB11FIP3 TNFSF12 CRYGD DCTD HYOU1 CTSZ SORCS2 WARS1 COL4A1 AKT3 DDR1 TMPRSS15 C2 ITIH4 SCRG1 SCGB3A1 CACNB3 EFNA1 PRND CTSD OTOA DTX3 EGF ACP6 GC C1S ANXA3 IFI30 GCLM PIBF1 SPINK1 ANXA2 GPIHBP1 FABP4 TNFRSF1A SERPINB8 IGFBP4 HJV PKN3 NPDC1 TYMP ZPR1 TGFB2 BLMH BOLA1 SPP1 LYSMD3 WASHC3 SLC16A1 IL7R CD276 KLK14 CTSF NT5C TPMT CHI3L1 SNCG SERPINH1 MDH1 CXCL12 ARSA COL3A1 NID2 MAN2B2 SEMA3F IL32 CEACAM5 CSTB PADI2 EIF4G3 SORD BTN1A1 MICALL2 ENTPD5 PPCDC PACS2 CCL4 CPB1 CEP152 FLT4 NCAM1 CR1 DOK2 GALNT7 MECR CPTP PRAP1 IL1R2 LAIR1 PAXX TJAP1 EPHB4 RTBDN TXN NUDT2 NBL1 CA3 REEP4 CXCL11 PRDX3 COL5A1 FCRLB MFGE8 IL10 CANT1 RSPO1 XCL1 PROC GBP2 BTN2A1 GIP AGRP MINDY1 CXCL16 ATP6V1G2 LILRB4 MOCS2 SEZ6L AGER C1R HCLS1 INPP5D ESYT2 ADAMTS4 SLC4A1 SIGLEC6 MAMDC4 ACADSB YJU2 MCFD2 IL6ST PINLYP SERPINA4 IL7 PAEP JAM2 PLAT APOA4 CDC27 PAPPA CD4 FARSA KRT5 DDHD2 CD177 FKBPL STC2 IGFBP2 TIMP2 DCXR LAMP1 CD55 APOBR TNFRSF21 ANXA10 CD46 ST6GAL1 TNFRSF6B VNN1 DPP7 ITIH1 PDIA5 TFPI TINAGL1 MEP1A CCL7 MYO9B CD300LG CDH17 NT5E TNFRSF10A MAPK13 KIF1C EHBP1 FABP5 SCG2 ATXN3 ADAMTS16 PHACTR2 SDHB SERPINI1 TLR3 PGA4 CNTN1 PROK1 THBD SLAMF1 SUGP1 CBLN4 LHPP LILRA2 COMP NIT2 CD58 FNTA PF4 EDAR ERI1 GPR15LG CASP3 SCGN TNFSF13 CD5 AMIGO1 FKBP5 SDK2 DTNB SKAP1 PDGFC APOL1 PCDH12 PSME2 S100A13 CFHR5 KYAT1 CA2 NCS1 KYNU NRCAM QSOX1 RANBP1 LAP3 GGCT CD48 BACH1 TEF PCBP2 VSIR CRH CPA1 LTBP3 TSPAN8 LEPR ENPEP KDR TSC22D1 CST1 ANPEP SERPINA12 ERBB4 CD27 S100A16 RNF149 RABGAP1L SOD1 SIGLEC5 TXNRD1 GNPDA1 ATP5IF1 ZBTB17 C1QL2 CELA3A SAXO6 CNTN4 MPHOSPH8 SNX15 MAN1A2 ABL1 DKKL1 PSMD9 FCGR3B MTSS1 F13B AXIN1 RRM2B MILR1 EDDM3B NOMO1 CHCHD10 TDP1 CGA PGD SLITRK6 SHH ADGRG1 TLR4 CCDC134 ALDH1A1 COMT TRIM21 ADAMTS13 MVK PRTN3 LPO WIF1 CERT1 TFPI2 ENO1 DCC ANGPTL3 LRRN1 FAM3D TGFBR3 CRYZL1 CRIM1 PTK7 IST1 PVR PRTG EPHA4 GFER MAPK9 ERC2 C1QTNF6 CCL20 CRELD1 PROS1 SEZ6 ADGRE5 DNAJA4 DUSP29 PTPRN2 HMOX2 TEX101 ALPP ORM1 HBQ1 CES2 ASRGL1 BST2 DNM1 COL28A1 TRIM58 GSTT2B STAMBP ANXA5 CPB2 SPINT2 DYNLT1 GPD1 LYPD8 ATOX1 CCDC50 NUDT5 ISLR2 CFB LXN CELA2A SMPDL3A FSTL1 C1orf116 IL17F CD40 ART5 SEL1L IMPA1 ITGB7 PLPBP ERBB2 TNFSF10 CHCHD6 OMP LRRC37A2 NOS1 ROBO1 DBH PI3 CTSL ADH4 PRKAB1 LGALS3 TG PSMG4 ITGBL1 PDCD1LG2 DPEP2 TNC RIDA DSCAM HIP1R TPP1 LAMP3 IL18 MMP9 FURIN CTF1 LILRB1 EPPK1 NHERF2 TNFRSF17 PARP1 SIGLEC7 AARSD1 AHCY PXDNL GNAS RNASE1 ENPP6 SELL CDH6 TNFSF11 SEZ6L2 CNTNAP2 SIGLEC1 OSTN CD300E CSF2 TNFSF13B DTD1 STAB2 CPPED1 SIAE COL1A1 MXRA8 YOD1 OPLAH RIGI KLRB1 PRCP TF GLRX F2 NHERF1 THSD1 ITGB6 CLEC1A RNASE3 SLMAP PSAP CXCL13 GRAP2 ASGR1 LRIG1 SMOC1 IGFBP3 CEMIP2 SIL1 HBEGF RTN4IP1 CWC15 POSTN TYRP1 PTPRZ1 SPON2 CLSTN2 ADAM9 AHNAK MRI1 LGALS3BP GRN LAIR2 GP5 TRAF2 PLG IGSF21 ADGRE2 FOLH1 MYDGF PXN SSC5D LPA FCN1 CD70 PNLIPRP2 DDAH1 SBSN CRYM NFATC1 CDH23 EIF2AK3 PRRT3 LEFTY2 MST1 CD2AP ENO3 SERPINA6 TGFB1 PYY SPTLC1 PTPRC CPA4 IGFBP7 CCN3 C4BPB SHBG ERP44 LPL CTRC GUCA2A IL20RB TACC3 CA11 SERPINB1 CFH SDC4 PGLYRP2 NME3 MUC2 SULT2A1 SPINK6 XRCC4 TNFAIP8 GIT1 PCSK9 IGSF8 GSTA3 ITIH5 FTCD HYAL1 CAMKK1 MANF AGXT SELPLG BCL2L15 LECT2 STX16 TFF3 ICOSLG VCAN LSP1 PRKG1 TRIM25 ENAH AZU1 CCL2 IL15RA CCL3 PLAUR TPSD1 CCL24 PRSS53 FABP3 PSCA CD164 FGFR4 CSF1 BCR BTD GHR TPPP3 CSF3R RABEP1 SERPINA3 CALCOCO1 BAMBI SNX9 CCL18 MOG CTSC FCER2 IL12B CD5L CTSH LILRA5 UMOD VWA1 CTSB PSTPIP2 HPGDS NID1 RPE CRISP2 PDZK1 CCDC80 SH2B3 EVI5 GALNT10 ROBO2 ASGR2 ARHGAP25 GOLM2 FKBP7 PCSK7 GPC1 IGDCC4 MBL2 HNMT ENSA AKR1B1 PDLIM7 MMP13 KLK1 ERMAP ARSB NAA80 SF3B4 EGFR CFHR2 LAYN NAAA DNPEP RBP7 TMPRSS11D GDF15 CTSO ANXA4 IFNLR1 NCR1 VCPKMT VNN2 WFDC1 KLK4 USP28 CES3 UROS TNF SOD3 ENTPD2 SUSD1 CD86 TXNDC5 ADA2 ACY1 PTPRH APBB1IP IFNG MUC13 ECHS1 PRKD2 MDGA1 TPK1 GOT1 LRCH4 EPS8L2 BMP6 MEGF10 JAM3 GRP SAT2 CTBS PEAR1 TGOLN2 SFRP1 HSDL2 RALB PLA2G10 GRHPR GP2 CXCL17 DCTPP1 HLA-E GPNMB EGLN1 PDGFA EIF2AK2 ACHE MMP3 SCAMP3 FGF23 C1RL VPS4B SUMF2 MNDA FXYD5 GSTM4 CD200 PDIA3 F2R PNLIPRP1 ITGB2 MCEMP1 CST5 ADAMTSL2 ANGPT2 C1orf56 KIR2DL2 TLR1 ATRAID SMPD1 MLN CD22 REN CDON LIFR FAM13A APEX1 PKD2 EFEMP1 PIK3AP1 ITGAL MFAP4 IL36A FBP1 THY1 DNAJB1 FCRL1 BCL2 IL17D CD80 NUDT16 FGFR2 VEGFC CLIP2 SMAD3 IDO1 ARHGAP45 MAX FCRL3 CHMP1A IFNL1 CCN1 CNDP1 TNR LMNB1 CLU AFP KIT SPINK5 FOXJ3 SCARB2 MMP12 TRIM40 FGF5 CDSN ABHD14B COCH MIF LTB FCRL5 ITIH3 CA12 TBCA CPE TNFRSF11A LAT MAP4K5 POMC GMPR2 GAS6 ITGAM PTX3 SCN4B VSNL1 PRSS22 KIAA0319 MIA DHRS4L2 CLEC11A BMP10 PEBP1 F11 FGFBP3 CREG1 CASP8 PTPRM DBNL ISM1 CHAC2 DSG2 KIR3DL2 CCL14 CCL5 SIGLEC9 CLEC10A CA1 SIGLEC10 ENPP5 TIGAR NOTCH1 MANSC4 ELOA CAT CD300C WFDC12 PER3 NADK PAG1 DNAJB6 RNF43 UBAC1 HAGH CASP1 NOS3 PARD3 AP1G2 GGT1 MSR1 FETUB ANG EREG PILRB GSN ING1 PCBD1 CEP85 STXBP1 ACP1 SNX2 LYVE1 AFM MESD KLK3 CDHR2 LACRT BRSK2 CNPY4 PIGR NAGK CALB2 PRDX5 IL10RB SFRP4 DSC2 KIRREL2 SLAMF7 TNFRSF10B CRELD2 PGLYRP4 ENTPD6 FXN IRAK4 GLT8D2 DBN1 CCL26 PRKAR2A HGFAC MEGF9 ASAH2 TTF2 MTUS1 CES1 PTGES2 CD300A CST7 HRC SPINT3 CCL28 BOC RAB2B HEBP1 LAT2 MAPKAPK2 GP1BB CTSV TMEM106A P4HB PLEKHO1 TBCB PCOLCE EBAG9 MGLL VEGFB ADAM22 SCPEP1 FLRT2 KLK15 FGA MMP1 SPINT1 GRIK2 PADI4 PBXIP1 IL33R SAA4 REG1A C8B SFTPD PCDH9 GORASP2 HADH MMP10 AMBN RALY ADAMTS15 IDUA SIRT2 TNFRSF9 DRC8 ITGA11 DSG3 PON1 AKAP12 OCLN MB RAB6A SGSH CST6 AHSP TGFBR2 CFD NMI APRT IFNAR1 DCN PLSCR3 DKK1 TNFRSF14 SLIT2 CA5A LRRC25 AMPD3 FABP9 RBM17 HS3ST3B1 COMMD1 S100P MITD1 PLA2G7 IPCEF1 F10 TMPRSS5 VCAM1 PARK7 VSTM1 CD207 NAP1L4 ARHGEF10 CD59 CLPS CD36 CDH3 CDHR5 UBE2L6 FIS1 BCHE NEXN PDCD6 CLEC14A A1BG DAPP1 BCAM MUC16 LCP1 NTRK2 ESM1 BPIFA2 SLC27A4 HMOX1 REG3G CDA ADD1 SOST VASN CSF1R CCN4 ECM1 INPP1 BLVRB FSHB CLMP CD14 PLXDC1 FGF21 EXTL1 MPO NMNAT1 NECTIN2 GIMAP8 GZMB PGLYRP1 EPGN CACYBP SHISA5 EPHA1 TNFRSF8 DNPH1 GSTP1 C9 BTN3A2 MAMDC2 FUOM CTHRC1 SORT1 SPARC CST3 MSLN ENPP2 PDCD5 NIT1 CLEC4M CIT LY96 SUOX CCL13 NUCB2 HSD17B14 RSPO3 NFE2 SPINK2 IL22RA1 INSL5 CRHBP SPINK4 EPHB6 MTR GBP1 CHL1 WNT9A FCAMR GCHFR FABP2 ALDH3A1 TNFRSF13C STC1 BSG RNASEH2A EPHX2 ASPSCR1 GP6 FCN2 PMS1 TK1 HDDC2 HSBP1 PNMA1 YAP1 NPTX1 SERPINF2 INHBC QDPR CPA2 CEACAM21 SOD2 KLRF1 CD274 ZP3 CALCOCO2 LCN2 TREH CTSE CHGA ERN1 SAMD9L DAPK2 CRNN CCN5 BNIP3L APOF THPO SERPINC1 HBZ CD33 SERPINE1 LRIG3 DNAJB14 DDC FLT3LG CEACAM16 IL31RA SORBS1 CC2D1A PAMR1 MMP7 NAGPA BLNK ZBP1 TMSB10 CLEC7A ACOT13 HAVCR2 GRK5 DPY30 CFI SLITRK1 DARS1 AMIGO2 CXCL8 PSG1 PMM2 GART KLK10 FGF2 PILRA COQ7 ANGPTL4 CEACAM8 SEPTIN8 VMO1 NAGA EDN1 MEGF11 ANKMY2 TP53I3 PROCR MYOM3 IL16 IL2RA GPR37 TSPAN15 SSC4D ANGPTL2 TFRC AGRN VSIG2 HDGF LGALS1 TIPE2 APP GMFG DLK1 SPON1 CGREF1 RBP2 ELN EFHD1 RELT LRP11 CEBPB CA4 RPL14 WWP2 CEACAM1 WASF1 BMPER OGFR PCDH1 JPT2 ATRN APOD SNAP29 DOC2B FKBP1B SERPING1 PM20D1 FNDC1 IL1RN ANXA11 AMY2A ICAM5 TGFBI NRP1 SCLY CD209 NAMPT PRSS8 SPRED2 HRG REG3A LRTM2 DPT YES1 TFF2 OGN HIP1 TNFRSF19 ACVRL1 CRIP2 RNASE10 PDGFRB VSIG10 CD248 CEACAM20 SPINK8 CLEC5A AREG TAFA5 SHMT1 GAS2 C5 GALNT5 NAPRT CD72 TBCC GSTA1 NPY LTBP2 BTC TNFSF14 IMMT RNASET2 C1QTNF9 KITLG CRADD PLXNB2 HSPB6 CCL25 FCER1A UNG SPRY2 LILRB5 HAVCR1 FAM20A PSME1 LUZP2 PBLD TNFRSF4 BCAN REG4 SNX18 VWF NCAM2 CLEC1B PRG2 PDE5A ICAM2 VSIG10L TNIP1 VAT1 IL17RA CD83 PFKFB2 ADAMTS8 SUSD5 SULT1A1 CSPG4 GAL SEPTIN9 NECTIN1 KHK PIK3IP1 STK4 NTRK3 ITPR1 CFHR4 IL18R1 PODXL2 MGMT SLAMF6 BACC1 HEG1 LACTB2
